Gene lists read by software from the paper's tables and supplementary files (Rummagene). Names were converted to human gene symbols, whatever the organism studied; row order is not kept.

Genes (10): DELE1, OMA1, PARL, PINK1, ROMO1, TIMM23, TOMM20, TOMM40, TOMM5, TOMM7
Column: v1.xml-TABLE_1-Component

Paper: PMC13655033
